Source: Rummagene, which extracts columns of genes from supplementary tables. Genes are given as human symbols even where the study used another organism, and not in the table's order.

Genes (41): SULF1, LPL, GOLGA8A, PRKACA, NPR3, SLC16A7, DICER1, MYL2, MMD, IGFBP2, LBH, FHL2, PLA2G2A, SPP1, BMP10, MEST, EFEMP1, SFRP1, HBB, TF, IGF1, RGS1, COL21A1, MSLN, SGK1, FABP4, LAMB1, PLIN1, PRG4, RBP4, MXRA5, DIRAS3, CEBPA, UPK3B, PSD3, PCK1, PFKFB3, SLPI, C3, IGL, ADIPOQ
Column: pone.0076166.s002.doc-0-Gene_symbol
Caption: and the calculation of corresponding ROCs and AUCs are respectively shown in Figure S1, **Table S1**  The AUCs of 51 DEGs individually.(DOC)  Click here for additional data file

Paper: PMC3799783
